Paper: PMC5441942
Gene lists read by software from the paper's tables and supplementary files (Rummagene). Names were converted to human gene symbols, whatever the organism studied; row order is not kept.

Column: v1.xml-Table_2-CSF_Biomarker
Genes (12): AGER, IL7, IL2, IL5, CCL2, BDNF, IL6, MMP7, MMP10, MMP3, S100B, IL4
